Paper: PMC5958289
Gene lists read by software from the paper's tables and supplementary files (Rummagene). Names were converted to human gene symbols, whatever the organism studied; row order is not kept.

Column: eje-178-623.nxml--Gene
Caption: All genes except three (DIO2, HHEX, FOXE1) had at least 80% coverage at 30× (**Table 2**)  Average coverage of 21 genes with sequencing depth ≥30×TPOPAX8DIO1SLC5A5NKX2-5DUOX1THRBTGTSHRDUOXA1GNASNKX2-1THRADUOXA2DUOX2SLC16A2IYDSLC26A4DIO2HHEXFOXE1
Genes (21): DIO1, DUOX2, GNAS, DIO2, NKX2-5, SLC16A2, IYD, DUOX1, NKX2-1, SLC26A4, FOXE1, TSHR, TPO, PAX8, TG, THRB, SLC5A5, HHEX, THRA, DUOXA1, DUOXA2
